Gene lists read by software from the paper's tables and supplementary files (Rummagene). Names were converted to human gene symbols, whatever the organism studied; row order is not kept.

Genes (9): ALG13, CA3, FECH, HS6ST2, IPMK, KRAS, PLA2G12A, RAD54B, TCF7L2
Column: 2049-1891-4-43.pdf-5-PLA2G12A

Paper: PMC3874612
